Paper: PMC11319402
Source: Rummagene, which extracts columns of genes from supplementary tables. Genes are given as human symbols even where the study used another organism, and not in the table's order.

Column: 395_2024_1048_MOESM1_ESM.pdf-0-gene_symbol
Genes (38): TMCC1, DMD, YAF2, CNOT1, COG3, GAS2, NDUFB2, NDUFA10, ORC5, GOLPH3, NAXD, MLIP, SAMD4A, ROR1, ZBTB20, HIPK2, UBE3A, MBOAT2, ATP5F1C, SCMH1, CRIM1, C1orf50, ZNF362, ZNF652, DAPK2, FANCL, DAP3, SSH2, PSEN1, MYBPC3, ZC3HC1, WDR37, VN1R1, ARHGEF10L, WDPCP, KDM4C, WDR41, HOOK3

Column: 395_2024_1048_MOESM1_ESM.pdf-1-ABHD2
Genes (40): FARSA, PSEN1, CEP192, DYRK1A, PSMB1, ZFX, CRIM1, DMD, GON4L, ZNF680, USP28, FGD4, FCHO2, CLEC16A, YPEL2, FKBP8, MTUS1, ATXN10, SFMBT2, GRHPR, MLIP, XPO1, HIPK3, OMA1, ESYT2, DLG1, PLPBP, UXS1, AMY2B, LIFR, ST3GAL6, ZNF800, ICA1, AKR7L, TMX4, PAPOLA, KAT6B, TMCC1, GARNL3, CAMSAP1

Column: 395_2024_1048_MOESM1_ESM.pdf-2-FAM188A
Genes (26): UBE2K, RICTOR, FKBP8, ZFPM2, UBQLN1, PDIA3, FGD6, SDHAF2, ZNF585B, TMEM164, N4BP2L2, STAU2, CCDC7, HOMER1, AFF1, SLC8A1, LEPROTL1, ARPIN-AP3S2, FOXP1, ZNF302, FNDC3B, RYR2, ATXN10, GAB1, PLCE1, GSTM4
